Paper: PMC10891168
Source: Rummagene, which extracts columns of genes from supplementary tables. Genes are given as human symbols even where the study used another organism, and not in the table's order.

Column: 41598_2024_55048_MOESM5_ESM.xlsx-Table_S1-Univariate_Cox_regression_analysis_in_GSE39582; 41598_2024_55048_MOESM5_ESM.xlsx-Table_S2-Regression_coefficients_in_GSE39582
Genes (6): SLC12A2, SLC2A3, SLC35B1, SLC39A13, SLC39A8, SLC4A3

Column: 41598_2024_55048_MOESM5_ESM.xlsx-Table_S3-DEGs_in_training_set
Genes (695): A2M, ABCA8, ABI3BP, ACE2, ACKR1, ACSM3, ACTA2, ACTG2, ADA2, ADAM12, ADAMTS1, ADAMTS12, ADAMTS2, ADAMTS5, ADGRA2, ADH1B, ADH6, AEBP1, AGMAT, AGR3, AGTR1, AHNAK2, AKAP12, AKT3, ALDH1A3, ALOX5, ALOX5AP, AMIGO2, AMOTL1, ANGPTL2, ANK2, ANKRD22, ANTXR1, ANXA6, AOC3, APBB1IP, APOC1, APOD, APOE, AQP1, AQP9, ARFGEF3, ARL4C, ARMCX1, ARMCX2, ARSL, ASPN, ATP2B4, ATP2C2, ATP8B2, AXL, BASP1, BCAT1, BCHE, BCL2A1, BCL6, BEX4, BGN, BHLHE41, BICC1, BIRC5, BNC2, BOC, BRCA1, BRI3BP, BRIP1, BUB1, BUB1B, C11orf96, C14orf132, C1QA, C1QB, C1QC, C1QTNF3, C1QTNF5, C1R, C1S, C1orf162, C2CD4A, C3, C3AR1, C3orf80, C4B, C4orf46, C5AR1, C5orf46, C7, C9orf152, CALB2, CALD1, CASP1, CAV1, CAV2, CAVIN1, CAVIN3, CCDC80, CCL18, CCL19, CCL2, CCL20, CCL21, CCL3, CCL8, CCN1, CCN2, CCN4, CCNA2, CCNB1, CCNE2, CD109, CD14, CD163, CD36, CD37, CD53, CD69, CD84, CD93, CDC6, CDCA2, CDH11, CDK1, CDKN2B, CDKN3, CENPE, CENPK, CENPU, CEP55, CERCAM, CFH, CFHR1, CFL2, CFTR, CHAC2, CHEK1, CHI3L1, CHRDL1, CHRDL2, CHST11, CHST15, CILP, CKMT2, CLCA1, CLEC2B, CLEC5A, CLIP3, CLIP4, CLMP, CLRN3, CLU, CMTM3, CNN1, CNRIP1, COL10A1, COL11A1, COL12A1, COL14A1, COL15A1, COL18A1, COL1A1, COL1A2, COL3A1, COL4A2, COL5A1, COL5A2, COL6A1, COL6A2, COL6A3, COL8A1, COL8A2, COLEC12, COMP, COX11, COX7A1, CPA3, CPXM2, CRACR2A, CRIP2, CRIPTO, CRISPLD1, CRISPLD2, CRYAB, CSF1R, CSF2RB, CTHRC1, CTSK, CTSL, CXCL12, CXCL13, CXCL3, CXCR4, CYBRD1, CYP1B1, CYP4X1, CYS1, DACT1, DACT3, DAPK1, DBF4, DCBLD2, DCLK1, DCN, DDC, DDIAS, DDR2, DEPDC1, DEPDC1B, DEPP1, DES, DHFR, DLC1, DLGAP5, DNA2, DOCK2, DPT, DPYD, DPYSL3, DSE, DUOX2, DUSP1, E2F7, E2F8, EBF1, ECM2, ECRG4, EDNRA, EFEMP1, EFEMP2, EGR2, EHD2, EHF, ELAPOR1, ELOVL7, EMILIN1, EMP3, ENO2, ENPP2, EPB41L3, EPHX4, EPYC, ERP27, EVI2A, EVI2B, F13A1, FABP4, FAM169A, FAM20C, FAM3B, FAP, FBLN1, FBLN2, FBLN5, FBN1, FBXL7, FBXO32, FCER1G, FCGBP, FCGR1A, FCGR2A, FCGR2B, FCGR3A, FCGR3B, FCN1, FERMT2, FEZ1, FGFR1, FHL1, FIBIN, FILIP1L, FKBP1B, FLNA, FLRT2, FN1, FNBP1, FNDC1, FOSB, FPR1, FPR3, FRMD6, FSTL1, FUT4, FXYD6, FYN, G0S2, GADD45B, GAS1, GAS2L3, GEM, GFPT2, GGH, GIPC2, GJA1, GJC1, GLCE, GLIS2, GLT8D2, GMDS, GMNN, GNB4, GPA33, GPC6, GPM6B, GPNMB, GPR15LG, GPR160, GPX3, GREM1, GRP, GSDME, GUCY1A1, GUCY1B1, GUCY2C, GXYLT2, GYPC, HAUS6, HCK, HCLS1, HDGFL3, HEG1, HELLS, HEPACAM2, HLX, HMCN1, HMGN5, HMMR, HOOK1, HOPX, HSD11B1, HSD17B6, HSPA4L, HSPA6, HSPB1, HSPB7, HSPB8, HSPG2, HTR2B, HTRA1, IGF1, IGFBP3, IGFBP5, IGFBP6, IGFBP7, IL10RA, IL1R1, INHBA, INTS2, IRAG1, ISLR, ISM1, ITGA5, ITGAM, ITGB2, ITGBL1, ITLN1, JAM2, JAM3, JAZF1, JCAD, JPH1, KANK2, KCNE4, KCNMA1, KCNMB1, KCTD12, KIF11, KIF15, KIF23, KIF26B, KNL1, L1TD1, LAMA4, LAMB2, LAPTM5, LATS2, LAYN, LCN2, LCP2, LGALS1, LGR5, LHFPL6, LILRB4, LIPG, LIX1L, LMNB1, LMO3, LMOD1, LOX, LOXL1, LOXL2, LRATD1, LRP4, LRRC15, LRRC19, LRRC31, LTBP1, LTBP2, LY96, LYVE1, MAB21L2, MAD2L1, MAF, MAFB, MAMDC2, MAOB, MAP1B, MARS2, MDFIC, MEDAG, MEIS1, MEIS2, MFAP2, MFAP4, MFAP5, MFGE8, MGP, MIS18A, MITF, MLLT11, MMP11, MMP2, MMP9, MN1, MND1, MNDA, MPDZ, MRAP2, MRAS, MRC1, MRC2, MRGPRF, MS4A4A, MS4A7, MSLN, MSN, MSR1, MSRB3, MTFR2, MXRA5, MXRA7, MXRA8, MYB, MYH10, MYH11, MYL9, MYLK, MYOCD, MYRIP, NAP1L3, NAT2, NCAPG, NCF2, NDC80, NDN, NEK2, NEXN, NIBAN1, NID1, NNMT, NOTCH3, NOX1, NOX4, NR3C1, NR3C2, NRP1, NTM, NUAK1, NUF2, NXN, OGN, OIP5, OLFM4, OLFML1, OLFML2B, OLFML3, OLR1, OSMR, PALLD, PALM2AKAP2, PARM1, PARPBP, PBK, PCCA, PCDH7, PCLAF, PCOLCE, PCSK5, PDE1A, PDGFC, PDGFRB, PDGFRL, PDLIM2, PDLIM3, PDLIM7, PDSS1, PDZD8, PDZRN4, PEA15, PECAM1, PEG3, PGM5, PHLDB2, PIGR, PIGW, PILRA, PIP5K1B, PITX2, PKP2, PLAT, PLEKHO1, PLK4, PLN, PLPP4, PLTP, PLXDC2, PMP22, PNMA1, POLE2, POLR3G, POSTN, PPP1R14A, PPP1R18, PPP1R1B, PPP1R3C, PRELP, PRICKLE1, PRICKLE2, PRIM1, PRKD1, PROM1, PRRX1, PSAT1, PSMG1, PTGDS, PTGIS, PTPRM, PXDC1, PXDN, QKI, RAB31, RAB34, RAD51AP1, RARRES2, RASSF2, RBMS1, RBMS3, RBPMS2, RCN3, REG1A, REG3A, REG4, RFTN1, RGMB, RGS16, RGS2, RGS4, RRM2, RSPO3, RTL8C, RUNX1T1, RUNX2, S100A4, S100A8, S1PR3, SAMD5, SATB2, SCG2, SCN7A, SDC2, SELENOM, SELL, SERPINB2, SERPINE1, SERPINF1, SERPING1, SFRP1, SFRP2, SFRP4, SGCE, SGO2, SIRPA, SKA1, SLAMF8, SLC12A2, SLC24A3, SLC27A2, SLC2A14, SLC2A3, SLC39A8, SLC5A1, SLC6A14, SLIT2, SMIM31, SNAI2, SOCS3, SPAG1, SPARC, SPARCL1, SPC25, SPINK1, SPINK4, SPOCK1, SPON1, SPON2, SPP1, SRGN, SRPX, SSPN, SSX2IP, ST6GALNAC1, STC1, STEAP4, STIL, STOM, STON1, SUGCT, SULF1, SYBU, SYNC, SYNE1, SYNM, SYNPO, SYNPO2, TAGLN, TCEAL7, TCF4, TFAM, TGFB1, TGFB1I1, TGFB3, THBD, THBS1, THBS2, THBS4, THEMIS2, THY1, TIE1, TIMP1, TIMP2, TIMP3, TINAG, TIPIN, TMEM119, TMEM140, TMEM204, TMEM273, TMEM45A, TMEM47, TMEM97, TNC, TNFAIP6, TNFRSF11A, TNFSF13B, TNFSF4, TNS1, TOM1L1, TOP2A, TPM2, TPSAB1, TPSB2, TREM1, TRIP13, TSC22D3, TSHZ3, TSPAN2, TSPYL5, TTK, TUBA1A, TUBB6, TWIST1, TYROBP, UBE2E2, UBE2QL1, UCHL1, UGT8, VCAM1, VCAN, VEGFC, VGLL3, VIM, VIP, VSIG4, VWF, WIPF1, WWTR1, XK, YEATS4, ZC3H12C, ZCCHC24, ZEB1, ZEB2, ZFPM2, ZNF331, ZNF367, ZNF521, ZSCAN18

Column: 41598_2024_55048_MOESM5_ESM.xlsx-Table_S4-Signatures_of_17_immune_cell_types
Genes (28): ABCB4, BACH2, BCL11A, BLK, BLNK, CCR9, CD19, CD72, COCH, CR2, DTNB, FCRL2, GLDC, GNG7, HLA-DOB, HLA-DQA1, IGL, MEF2C, MICAL3, MS4A1, OSBPL10, PNOC, QRSL1, SCN3A, SLC15A2, SPIB, TCL1A, TNFRSF17

Column: 41598_2024_55048_MOESM5_ESM.xlsx-Table_S4-Unnamed_1
Genes (30): ABHD2, ACACB, ADGRE1, CAT, CCR3, CD101, CLC, CYSLTR2, EPN2, GALC, H1-2, HES1, HRH4, IL5RA, KBTBD11, KCNH2, MYO15B, PTGDR2, RCOR3, RNASE2, RRP12, SIAH1, SMPD3, SYNJ1, TGIF1, THBS1, THBS4, TIPARP, TKTL1, TRMO

Column: 41598_2024_55048_MOESM5_ESM.xlsx-Table_S4-Unnamed_2
Genes (33): ANOS1, APOE, ATG7, BCAT1, CCL7, CD163, CD68, CD84, CHI3L1, CHIT1, CLEC5A, COL8A2, COLEC12, CTSK, CXCL5, CYBB, DNASE2B, EMP1, FDX1, FN1, GM2A, GPC4, MARCO, ME1, MS4A4A, MSR1, PCOLCE2, PTGDS, RAI14, SCARB2, SCG5, SGMS1, SULT1C2

Column: 41598_2024_55048_MOESM5_ESM.xlsx-Table_S4-Unnamed_3
Genes (29): ABCC4, ADCYAP1, CALB2, CEACAM8, CMA1, CPA3, CTSG, ELANE, GATA2, HDC, HPGD, HPGDS, KIT, MAOB, MLPH, MPO, MS4A2, NR0B1, PPM1H, PRG2, PTGS1, SCG2, SIGLEC6, SLC18A2, SLC24A3, TAL1, TPSAB1, TPSB2, VWA5A

Column: 41598_2024_55048_MOESM5_ESM.xlsx-Table_S4-Unnamed_4
Genes (10): DUSP4, FOXJ1, LPCAT4, MADD, MPPED1, MUC3B, PLA2G6, RRAD, TRAPPC9, XCL1

Column: 41598_2024_55048_MOESM5_ESM.xlsx-Table_S4-Unnamed_5
Genes (14): GTF3C1, GZMB, IL21R, KIR2DL3, KIR2DS1, KIR2DS2, KIR2DS5, KIR3DL1, KIR3DL2, KIR3DL3, KIR3DS1, PMEPA1, S1PR5, SPON2

Column: 41598_2024_55048_MOESM5_ESM.xlsx-Table_S4-Unnamed_6
Genes (27): ALPL, BST1, CD93, CEACAM3, CREB5, CRISPLD2, CSF3R, CXCR2, CYP4F3, DYSF, FCAR, FCGR3B, FPR1, FPR2, G0S2, HPSE, KCNJ15, LILRB2, MGAM, MME, PDE4B, S100A12, SIGLEC5, SLC22A4, SLC25A37, TECPR2, TNFRSF10C

Column: 41598_2024_55048_MOESM5_ESM.xlsx-Table_S4-Unnamed_7
Genes (24): ANP32B, ASF1A, ATF2, BATF, BORA, CD28, DDX50, FAM111A, FRYL, GOLGA8A, ICOS, ITM2A, LRBA, NAP1L4, NUP107, PHF10, PPP2R5C, RPA1, SEC24C, SLC25A12, SRSF10, TRA, UBE2L3, YME1L1

Column: 41598_2024_55048_MOESM5_ESM.xlsx-Table_S4-Unnamed_8
Genes (34): AQP3, ATF7IP, ATM, CASP8, CDC14A, CEP68, CREBZF, CYLD, DOCK9, FOXP1, FYB1, HNRNPH1, IFT38, INPP4B, KLF12, KMT2A, MAP3K1, NEFL, NFATC3, PCM1, PCNX1, PHC3, POLR2J2, PSPC1, REPS1, RPP38, SLC7A6, SNRPN, ST3GAL1, STX16, TIMM8A, TRAF3IP3, TXK, USP9Y

Column: 41598_2024_55048_MOESM5_ESM.xlsx-Table_S4-Unnamed_9
Genes (13): AKT3, CCR2, DDX17, EWSR1, EZR, FLI1, GDPD5, LTK, MEFV, NFATC4, TBC1D5, TBCD, TRA

Column: 41598_2024_55048_MOESM5_ESM.xlsx-Table_S4-Unnamed_10
Genes (32): B3GAT1, CDK5R1, CHGB, CHI3L2, CXCL13, CXCR5, ELAPOR1, H4C12, HEY1, ICA1, KCNK5, LDLRAD4, MAF, MAGEH1, MRTFB, MYO6, MYO7A, PASK, PDCD1, POMT1, PTPN13, PVALB, SH3TC1, SIRPG, SLC7A10, SMAD1, ST8SIA1, STK39, THADA, TOX, TSHR, ZNF764

Column: 41598_2024_55048_MOESM5_ESM.xlsx-Table_S4-Unnamed_11
Genes (5): CCL1, EBI3, IDO1, LAMP3, OAS3

Column: 41598_2024_55048_MOESM5_ESM.xlsx-Table_S4-Unnamed_12
Genes (31): ABCG2, BLVRB, CARD9, CD1A, CD1B, CD1C, CD1E, CH25H, CLEC10A, CSF1R, CTNS, DCSTAMP, F13A1, FABP4, FZD2, GSTT1, GUCA1A, HS3ST2, LMAN2L, MMP12, MS4A6A, NUDT9, PDXK, PPARG, PREP, RAP1GAP, SLC26A6, SLC7A8, SYT17, TACSTD2, VASH1

Column: 41598_2024_55048_MOESM5_ESM.xlsx-Table_S4-Unnamed_13
Genes (26): ADRM1, AHSA1, C1GALT1C1, CCT6B, CD37, CD3D, CD3E, CD3G, CD69, CD8A, CETN3, CSE1L, GEMIN6, GNLY, GPT2, GZMA, GZMH, GZMK, IL2RB, LCK, MPZL1, NKG7, PIK3IP1, PTRH2, TIMM13, ZAP70

Column: 41598_2024_55048_MOESM5_ESM.xlsx-Table_S4-Unnamed_14
Genes (30): ACP5, AQP9, BTN3A2, C1orf54, CARD8, CCL13, CCL18, CD209, CD33, CD36, CDK5, DBNL, FABP1, FABP5, FADD, IL10RB, KLHL7, KLRF1, KRT80, LAMC1, LCORL, LGALS1, LMNB1, MAPK7, MFAP3L, MINPP1, MPL, RPS24, RPS7, RPS9

Column: 41598_2024_55048_MOESM5_ESM.xlsx-Table_S4-Unnamed_15
Genes (20): CCL3L1, CD72, CLEC5A, FOXP3, ITGA4, L1CAM, LIPA, LRP1, LRRC42, MARCO, MMP12, MNDA, MRC1, MS4A6A, PELO, PLEK, PRSS23, PTGIR, ST8SIA4, STAB1

Column: 41598_2024_55048_MOESM5_ESM.xlsx-Table_S4-Unnamed_16
Genes (16): APBA2, APOL3, CTSW, DUSP2, GNLY, GZMA, GZMH, KLRB1, KLRD1, KLRF1, KLRK1, NKG7, RORA, RUNX3, SIGIRR, ZBTB16

Column: 41598_2024_55048_MOESM5_ESM.xlsx-Table_S5-CRC_progression_relevant_pathways
Genes (354): AKT1, AKT2, AKT3, ANGPT1, ANGPT2, ANGPT4, AREG, ATF2, ATF4, ATF6B, BAD, BCL2, BCL2L1, BCL2L11, BDNF, BRCA1, C8orf44-SGK3, CASP9, CCND1, CCND2, CCND3, CCNE1, CCNE2, CD19, CDC37, CDK2, CDK4, CDK6, CDKN1A, CDKN1B, CHAD, CHRM1, CHRM2, CHUK, COL1A1, COL1A2, COL2A1, COL4A1, COL4A2, COL4A3, COL4A4, COL4A5, COL4A6, COL6A1, COL6A2, COL6A3, COL6A5, COL6A6, COL9A1, COL9A2, COL9A3, COMP, CREB1, CREB3, CREB3L1, CREB3L2, CREB3L3, CREB3L4, CREB5, CRTC2, CSF1, CSF1R, CSF3, CSF3R, CSH1, CSH2, DDIT4, EFNA1, EFNA2, EFNA3, EFNA4, EFNA5, EGF, EGFR, EIF4B, EIF4E, EIF4E1B, EIF4E2, EIF4EBP1, EPHA2, EPO, EPOR, ERBB2, ERBB3, ERBB4, EREG, F2R, FASLG, FGF1, FGF10, FGF16, FGF17, FGF18, FGF19, FGF2, FGF20, FGF21, FGF22, FGF23, FGF3, FGF4, FGF5, FGF6, FGF7, FGF8, FGF9, FGFR1, FGFR2, FGFR3, FGFR4, FLT1, FLT3, FLT3LG, FLT4, FN1, FOXO3, G6PC1, G6PC2, G6PC3, GH1, GH2, GHR, GNB1, GNB2, GNB3, GNB4, GNB5, GNG10, GNG11, GNG12, GNG13, GNG2, GNG3, GNG4, GNG5, GNG7, GNG8, GNGT1, GNGT2, GRB2, GSK3B, GYS1, GYS2, HGF, HRAS, HSP90AA1, HSP90AB1, HSP90B1, IBSP, IFNA1, IFNA10, IFNA13, IFNA14, IFNA16, IFNA17, IFNA2, IFNA21, IFNA4, IFNA5, IFNA6, IFNA7, IFNA8, IFNAR1, IFNAR2, IFNB1, IGF1, IGF1R, IGF2, IGH, IKBKB, IKBKG, IL2, IL2RA, IL2RB, IL2RG, IL3, IL3RA, IL4, IL4R, IL6, IL6R, IL7, IL7R, INS, INSR, IRS1, ITGA1, ITGA10, ITGA11, ITGA2, ITGA2B, ITGA3, ITGA4, ITGA5, ITGA6, ITGA7, ITGA8, ITGA9, ITGAV, ITGB1, ITGB3, ITGB4, ITGB5, ITGB6, ITGB7, ITGB8, JAK1, JAK2, JAK3, KDR, KIT, KITLG, KRAS, LAMA1, LAMA2, LAMA3, LAMA4, LAMA5, LAMB1, LAMB2, LAMB3, LAMB4, LAMC1, LAMC2, LAMC3, LPAR1, LPAR2, LPAR3, LPAR4, LPAR5, LPAR6, MAGI1, MAGI2, MAP2K1, MAP2K2, MAPK1, MAPK3, MCL1, MDM2, MET, MLST8, MTCP1, MTOR, MYB, MYC, NFKB1, NGF, NGFR, NOS3, NR4A1, NRAS, NTF3, NTF4, NTRK1, NTRK2, OSM, OSMR, PCK1, PCK2, PDGFA, PDGFB, PDGFC, PDGFD, PDGFRA, PDGFRB, PDPK1, PGF, PHLPP1, PHLPP2, PIK3AP1, PIK3CA, PIK3CB, PIK3CD, PIK3CG, PIK3R1, PIK3R2, PIK3R3, PIK3R5, PIK3R6, PKN1, PKN2, PKN3, PPP2CA, PPP2CB, PPP2R1A, PPP2R1B, PPP2R2A, PPP2R2B, PPP2R2C, PPP2R2D, PPP2R3A, PPP2R3B, PPP2R3C, PPP2R5A, PPP2R5B, PPP2R5C, PPP2R5D, PPP2R5E, PRKAA1, PRKAA2, PRKCA, PRL, PRLR, PTEN, PTK2, RAC1, RAF1, RBL2, RELA, RELN, RHEB, RPS6, RPS6KB1, RPS6KB2, RPTOR, RXRA, SGK1, SGK2, SGK3, SOS1, SOS2, SPP1, STK11, SYK, TCL1A, TCL1B, TEK, TGFA, THBS1, THBS2, THBS3, THBS4, THEM4, TLR2, TLR4, TNC, TNN, TNR, TNXB, TP53, TSC1, TSC2, VEGFA, VEGFB, VEGFC, VEGFD, VTN, VWF, YWHAB, YWHAE, YWHAG, YWHAH, YWHAQ, YWHAZ

Column: 41598_2024_55048_MOESM5_ESM.xlsx-Table_S5-Unnamed_1
Genes (160): APC, APC2, AXIN1, AXIN2, BAMBI, BTRC, CACYBP, CAMK2A, CAMK2B, CAMK2D, CAMK2G, CBY1, CCN4, CCND1, CCND2, CCND3, CER1, CHD8, CREBBP, CSNK1A1, CSNK1A1L, CSNK1E, CSNK2A1, CSNK2A2, CSNK2A3, CSNK2B, CTBP1, CTBP2, CTNNB1, CTNNBIP1, CTNND2, CUL1, CXXC4, DAAM1, DAAM2, DKK1, DKK2, DKK4, DVL1, DVL2, DVL3, EP300, FBXW11, FOSL1, FRAT1, FRAT2, FZD1, FZD10, FZD2, FZD3, FZD4, FZD5, FZD6, FZD7, FZD8, FZD9, GPC4, GSK3B, INVS, JUN, LEF1, LGR4, LGR5, LGR6, LRP5, LRP6, MAP3K7, MAPK10, MAPK8, MAPK9, MMP7, MYC, NFATC1, NFATC2, NFATC3, NFATC4, NKD1, NKD2, NLK, NOTUM, PLCB1, PLCB2, PLCB3, PLCB4, PORCN, PPARD, PPP3CA, PPP3CB, PPP3CC, PPP3R1, PPP3R2, PRICKLE1, PRICKLE2, PRICKLE3, PRICKLE4, PRKACA, PRKACB, PRKACG, PRKCA, PRKCB, PRKCG, PSEN1, RAC1, RAC2, RAC3, RBX1, RHOA, RNF43, ROCK2, ROR1, ROR2, RSPO1, RSPO2, RSPO3, RSPO4, RUVBL1, RYK, SENP2, SERPINF1, SFRP1, SFRP2, SFRP4, SFRP5, SIAH1, SKP1, SMAD3, SMAD4, SOST, SOX17, TBL1X, TBL1XR1, TBL1Y, TCF7, TCF7L1, TCF7L2, TP53, TPTEP2-CSNK1E, VANGL1, VANGL2, WIF1, WNT1, WNT10A, WNT10B, WNT11, WNT16, WNT2, WNT2B, WNT3, WNT3A, WNT4, WNT5A, WNT5B, WNT6, WNT7A, WNT7B, WNT8A, WNT8B, WNT9A, WNT9B, ZNRF3

Column: 41598_2024_55048_MOESM5_ESM.xlsx-Table_S5-Unnamed_2
Genes (294): AKT1, AKT2, AKT3, ANGPT1, ANGPT2, ANGPT4, ARAF, AREG, ARRB1, ARRB2, ATF2, ATF4, BDNF, BRAF, CACNA1A, CACNA1B, CACNA1C, CACNA1D, CACNA1E, CACNA1F, CACNA1G, CACNA1H, CACNA1I, CACNA1S, CACNA2D1, CACNA2D2, CACNA2D3, CACNA2D4, CACNB1, CACNB2, CACNB3, CACNB4, CACNG1, CACNG2, CACNG3, CACNG4, CACNG5, CACNG6, CACNG7, CACNG8, CASP3, CD14, CDC25B, CDC42, CHUK, CRK, CRKL, CSF1, CSF1R, DAXX, DDIT3, DUSP1, DUSP10, DUSP16, DUSP2, DUSP3, DUSP4, DUSP5, DUSP6, DUSP7, DUSP8, DUSP9, ECSIT, EFNA1, EFNA2, EFNA3, EFNA4, EFNA5, EGF, EGFR, ELK1, ELK4, EPHA2, ERBB2, ERBB3, ERBB4, EREG, FAS, FASLG, FGF1, FGF10, FGF16, FGF17, FGF18, FGF19, FGF2, FGF20, FGF21, FGF22, FGF23, FGF3, FGF4, FGF5, FGF6, FGF7, FGF8, FGF9, FGFR1, FGFR2, FGFR3, FGFR4, FLNA, FLNB, FLNC, FLT1, FLT3, FLT3LG, FLT4, FOS, GADD45A, GADD45B, GADD45G, GNA12, GNG12, GRB2, HGF, HRAS, HSPA1A, HSPA1B, HSPA1L, HSPA2, HSPA6, HSPA8, HSPB1, IGF1, IGF1R, IGF2, IKBKB, IKBKG, IL1A, IL1B, IL1R1, IL1RAP, INS, INSR, IRAK1, IRAK4, JMJD7-PLA2G4B, JUN, JUND, KDR, KIT, KITLG, KRAS, LAMTOR3, MAP2K1, MAP2K2, MAP2K3, MAP2K4, MAP2K5, MAP2K6, MAP2K7, MAP3K1, MAP3K11, MAP3K12, MAP3K13, MAP3K14, MAP3K2, MAP3K20, MAP3K3, MAP3K4, MAP3K5, MAP3K6, MAP3K7, MAP3K8, MAP4K1, MAP4K2, MAP4K3, MAP4K4, MAPK1, MAPK10, MAPK11, MAPK12, MAPK13, MAPK14, MAPK3, MAPK7, MAPK8, MAPK8IP1, MAPK8IP2, MAPK8IP3, MAPK9, MAPKAPK2, MAPKAPK3, MAPKAPK5, MAPT, MAX, MECOM, MEF2C, MET, MKNK1, MKNK2, MRAS, MYC, MYD88, NF1, NFATC1, NFATC3, NFKB1, NFKB2, NGF, NGFR, NLK, NR4A1, NRAS, NTF3, NTF4, NTRK1, NTRK2, PAK1, PAK2, PDGFA, PDGFB, PDGFC, PDGFD, PDGFRA, PDGFRB, PGF, PLA2G4A, PLA2G4B, PLA2G4C, PLA2G4D, PLA2G4E, PLA2G4F, PPM1A, PPM1B, PPP3CA, PPP3CB, PPP3CC, PPP3R1, PPP3R2, PPP5C, PRKACA, PRKACB, PRKACG, PRKCA, PRKCB, PRKCG, PTPN5, PTPN7, PTPRR, RAC1, RAC2, RAC3, RAF1, RAP1A, RAP1B, RAPGEF2, RASA1, RASA2, RASGRF1, RASGRF2, RASGRP1, RASGRP2, RASGRP3, RASGRP4, RELA, RELB, RPS6KA1, RPS6KA2, RPS6KA3, RPS6KA4, RPS6KA5, RPS6KA6, RRAS, RRAS2, SOS1, SOS2, SRF, STK3, STK4, STMN1, TAB1, TAB2, TAOK1, TAOK2, TAOK3, TEK, TGFA, TGFB1, TGFB2, TGFB3, TGFBR1, TGFBR2, TNF, TNFRSF1A, TP53, TRADD, TRAF2, TRAF6, VEGFA, VEGFB, VEGFC, VEGFD

Column: 41598_2024_55048_MOESM5_ESM.xlsx-Table_S5-Unnamed_3
Genes (232): ABL1, ABL2, AFDN, AKT1, AKT2, AKT3, ANGPT1, ANGPT2, ANGPT4, ARF6, BAD, BCL2L1, BDNF, BRAP, BUB1B-PAK6, CALM1, CALM2, CALM3, CALML3, CALML4, CALML5, CALML6, CDC42, CHUK, CSF1, CSF1R, EFNA1, EFNA2, EFNA3, EFNA4, EFNA5, EGF, EGFR, ELK1, EPHA2, ETS1, ETS2, EXOC2, FASLG, FGF1, FGF10, FGF16, FGF17, FGF18, FGF19, FGF2, FGF20, FGF21, FGF22, FGF23, FGF3, FGF4, FGF5, FGF6, FGF7, FGF8, FGF9, FGFR1, FGFR2, FGFR3, FGFR4, FLT1, FLT3, FLT3LG, FLT4, FOXO4, GAB1, GAB2, GNB1, GNB2, GNB3, GNB4, GNB5, GNG10, GNG11, GNG12, GNG13, GNG2, GNG3, GNG4, GNG5, GNG7, GNG8, GNGT1, GNGT2, GRB2, GRIN1, GRIN2A, GRIN2B, HGF, HRAS, HTR7, IGF1, IGF1R, IGF2, IKBKB, IKBKG, INS, INSR, JMJD7-PLA2G4B, KDR, KIT, KITLG, KRAS, KSR1, KSR2, LAT, MAP2K1, MAP2K2, MAPK1, MAPK10, MAPK3, MAPK8, MAPK9, MET, MRAS, NF1, NFKB1, NGF, NGFR, NRAS, NTF3, NTF4, NTRK1, NTRK2, PAK1, PAK2, PAK3, PAK4, PAK5, PAK6, PDGFA, PDGFB, PDGFC, PDGFD, PDGFRA, PDGFRB, PGF, PIK3CA, PIK3CB, PIK3CD, PIK3R1, PIK3R2, PIK3R3, PLA1A, PLA2G10, PLA2G12A, PLA2G12B, PLA2G1B, PLA2G2A, PLA2G2C, PLA2G2D, PLA2G2E, PLA2G2F, PLA2G3, PLA2G4A, PLA2G4B, PLA2G4C, PLA2G4D, PLA2G4E, PLA2G4F, PLA2G5, PLA2G6, PLAAT3, PLCE1, PLCG1, PLCG2, PLD1, PLD2, PRKACA, PRKACB, PRKACG, PRKCA, PRKCB, PRKCG, PTPN11, RAB5A, RAB5B, RAB5C, RAC1, RAC2, RAC3, RAF1, RALA, RALB, RALBP1, RALGDS, RAP1A, RAP1B, RAPGEF5, RASA1, RASA2, RASA3, RASA4, RASA4B, RASAL1, RASAL2, RASAL3, RASGRF1, RASGRF2, RASGRP1, RASGRP2, RASGRP3, RASGRP4, RASSF1, RASSF5, REL, RELA, RGL1, RGL2, RHOA, RIN1, RRAS, RRAS2, SHC1, SHC2, SHC3, SHC4, SHOC2, SOS1, SOS2, STK4, SYNGAP1, TBK1, TEK, TGFA, TIAM1, VEGFA, VEGFB, VEGFC, VEGFD, ZAP70

Column: 41598_2024_55048_MOESM5_ESM.xlsx-Table_S5-Unnamed_4
Genes (53): ADAM17, APH1A, APH1B, ATXN1, ATXN1L, CIRSR, CREBBP, CTBP1, CTBP2, DLL1, DLL3, DLL4, DTX1, DTX2, DTX3, DTX3L, DTX4, DVL1, DVL2, DVL3, EP300, HDAC1, HDAC2, HES1, HES5, HEY1, HEY2, HEYL, JAG1, JAG2, KAT2A, KAT2B, LFNG, MAML1, MAML2, MAML3, MFNG, NCOR2, NCSTN, NOTCH1, NOTCH2, NOTCH3, NOTCH4, NUMB, NUMBL, PSEN1, PSEN2, PSENEN, PTCRA, RBPJ, RBPJL, RFNG, SNW1

Column: 41598_2024_55048_MOESM5_ESM.xlsx-Table_S5-Unnamed_5
Genes (110): AKT1, AKT2, AKT3, ALDOA, ALDOB, ALDOC, ANGPT1, ANGPT2, ANGPT4, ARNT, BCL2, CAMK2A, CAMK2B, CAMK2D, CAMK2G, CDKN1A, CDKN1B, CREBBP, CUL2, CYBB, EDN1, EGF, EGFR, EGLN1, EGLN2, EGLN3, EIF4E, EIF4E1B, EIF4E2, EIF4EBP1, ELOB, ELOC, ENO1, ENO2, ENO3, ENO4, EP300, EPO, ERBB2, FLT1, GAPDH, HIF1A, HK1, HK2, HK3, HKDC1, HMOX1, IFNG, IFNGR1, IFNGR2, IGF1, IGF1R, IL6, IL6R, INS, INSR, LDHA, LDHAL6A, LDHAL6B, LDHB, LDHC, LTBR, MAP2K1, MAP2K2, MAPK1, MAPK3, MKNK1, MKNK2, MTOR, NFKB1, NOS2, NOS3, NPPA, PDHA1, PDHA2, PDHB, PDK1, PFKFB3, PFKL, PFKM, PFKP, PGK1, PGK2, PIK3CA, PIK3CB, PIK3CD, PIK3R1, PIK3R2, PIK3R3, PLCG1, PLCG2, PRKCA, PRKCB, PRKCG, RBX1, RELA, RPS6, RPS6KB1, RPS6KB2, SERPINE1, SETD2, SLC2A1, STAT3, TEK, TF, TFRC, TIMP1, TLR4, VEGFA, VHL

Column: 41598_2024_55048_MOESM5_ESM.xlsx-Table_S5-Unnamed_6
Genes (89): AGRN, CD36, CD44, CD47, CHAD, COL1A1, COL1A2, COL2A1, COL4A1, COL4A2, COL4A3, COL4A4, COL4A5, COL4A6, COL6A1, COL6A2, COL6A3, COL6A5, COL6A6, COL9A1, COL9A2, COL9A3, COMP, DAG1, DMP1, DSPP, FN1, FRAS1, FREM1, FREM2, GP1BA, GP1BB, GP5, GP6, GP9, HMMR, HSPG2, IBSP, ITGA1, ITGA10, ITGA11, ITGA2, ITGA2B, ITGA3, ITGA4, ITGA5, ITGA6, ITGA7, ITGA8, ITGA9, ITGAV, ITGB1, ITGB3, ITGB4, ITGB5, ITGB6, ITGB7, ITGB8, LAMA1, LAMA2, LAMA3, LAMA4, LAMA5, LAMB1, LAMB2, LAMB3, LAMB4, LAMC1, LAMC2, LAMC3, MMRN1, NPNT, RELN, SDC1, SDC4, SPP1, SV2A, SV2B, SV2C, THBS1, THBS2, THBS3, THBS4, TNC, TNN, TNR, TNXB, VTN, VWF

Column: 41598_2024_55048_MOESM5_ESM.xlsx-Table_S5-Unnamed_7
Genes (73): ADGRB1, AIFM2, APAF1, ATM, ATR, BAX, BBC3, BCL2, BCL2L1, BID, CASP3, CASP8, CASP9, CCNB1, CCNB2, CCND1, CCND2, CCND3, CCNE1, CCNE2, CCNG1, CCNG2, CD82, CDK1, CDK2, CDK4, CDK6, CDKN1A, CDKN2A, CHEK1, CHEK2, COP1, CYCS, DDB2, EI24, FAS, GADD45A, GADD45B, GADD45G, GORAB, GTSE1, IGF1, IGFBP3, MDM2, MDM4, PERP, PIDD1, PMAIP1, PPM1D, PTEN, RCHY1, RPRM, RRM2, RRM2B, SERPINB5, SERPINE1, SESN1, SESN2, SESN3, SFN, SHISA5, SIAH1, SIVA1, STEAP3, THBS1, TNFRSF10A, TNFRSF10B, TP53, TP53AIP1, TP53I3, TP73, TSC2, ZMAT3

Column: 41598_2024_55048_MOESM5_ESM.xlsx-Table_S5-Unnamed_8
Genes (124): ABL1, ANAPC1, ANAPC10, ANAPC11, ANAPC13, ANAPC2, ANAPC4, ANAPC5, ANAPC7, ATM, ATR, BUB1, BUB1B, BUB3, CCNA1, CCNA2, CCNB1, CCNB2, CCNB3, CCND1, CCND2, CCND3, CCNE1, CCNE2, CCNH, CDC14A, CDC14B, CDC16, CDC20, CDC23, CDC25A, CDC25B, CDC25C, CDC26, CDC27, CDC45, CDC6, CDC7, CDK1, CDK2, CDK4, CDK6, CDK7, CDKN1A, CDKN1B, CDKN1C, CDKN2A, CDKN2B, CDKN2C, CDKN2D, CHEK1, CHEK2, CREBBP, CUL1, DBF4, E2F1, E2F2, E2F3, E2F4, E2F5, EP300, ESPL1, FZR1, GADD45A, GADD45B, GADD45G, GSK3B, HDAC1, HDAC2, MAD1L1, MAD2L1, MAD2L2, MCM2, MCM3, MCM4, MCM5, MCM6, MCM7, MDM2, MYC, ORC1, ORC2, ORC3, ORC4, ORC5, ORC6, PCNA, PKMYT1, PLK1, PRKDC, PTTG1, PTTG2, RAD21, RB1, RBL1, RBL2, RBX1, SFN, SKP1, SKP2, SMAD2, SMAD3, SMAD4, SMC1A, SMC1B, SMC3, STAG1, STAG2, TFDP1, TFDP2, TGFB1, TGFB2, TGFB3, TP53, TTK, WEE1, WEE2, YWHAB, YWHAE, YWHAG, YWHAH, YWHAQ, YWHAZ, ZBTB17

Column: 41598_2024_55048_MOESM5_ESM.xlsx-Table_S5-Unnamed_9
Genes (136): ACTB, ACTG1, AIFM1, AKT1, AKT2, AKT3, APAF1, ATF4, ATM, BAD, BAK1, BAX, BBC3, BCL2, BCL2A1, BCL2L1, BCL2L11, BID, BIRC2, BIRC3, BIRC5, CAPN1, CAPN2, CASP10, CASP12, CASP2, CASP3, CASP6, CASP7, CASP8, CASP9, CFLAR, CHUK, CSF2RB, CTSB, CTSC, CTSD, CTSF, CTSH, CTSK, CTSL, CTSO, CTSS, CTSV, CTSW, CTSZ, CYCS, DAB2IP, DAXX, DDIT3, DFFA, DFFB, DIABLO, EIF2AK3, EIF2S1, ENDOG, ERN1, FADD, FAS, FASLG, FOS, GADD45A, GADD45B, GADD45G, GZMB, HRAS, HRK, HTRA2, IKBKB, IKBKG, IL3, IL3RA, ITPR1, ITPR2, ITPR3, JUN, KRAS, LMNA, LMNB1, LMNB2, MAP2K1, MAP2K2, MAP3K14, MAP3K5, MAPK1, MAPK10, MAPK3, MAPK8, MAPK9, MCL1, NFKB1, NFKBIA, NGF, NRAS, NTRK1, PARP1, PARP2, PARP3, PARP4, PDPK1, PIDD1, PIK3CA, PIK3CB, PIK3CD, PIK3R1, PIK3R2, PIK3R3, PMAIP1, PRF1, PTPN13, RAF1, RELA, RIPK1, SEPTIN4, SPTA1, SPTAN1, TNF, TNFRSF10A, TNFRSF10B, TNFRSF1A, TNFSF10, TP53, TP53AIP1, TRADD, TRAF1, TRAF2, TUBA1A, TUBA1B, TUBA1C, TUBA3C, TUBA3D, TUBA3E, TUBA4A, TUBA8, TUBAL3, XIAP
